Paper: PMC10620213
Source: Rummagene, which extracts columns of genes from supplementary tables. Genes are given as human symbols even where the study used another organism, and not in the table's order.

Column: 41598_2023_46258_MOESM1_ESM.xlsx-Table_S2-Unnamed_4
Caption: Supplementary Information 1
Genes (305): COPZ1, SORL1, HLTF, CILP, ALG12, GABRQ, PDIA4, POSTN, MEGF8, ASB12, CLCN5, USP40, AEBP1, DENND4B, SPATS2, C1GALT1C1, KBTBD11, BCAS3, SCN2A, IPO7, SMG6, NRXN1, MTOR, WNK3, MIB2, RNF144B, HCFC1, STRBP, YLPM1, SNIP1, AWAT1, MAST2, KRT84, GOLGA6L2, ITSN1, ANKRD36C, SPTBN4, ABCA12, CIC, DCTN4, HSPB1, GPR153, RCOR2, SLC9A1, MNT, SIPA1, DLGAP4, ATP6V1A, FBXL17, AGRN, SFTPC, INPP5D, CPA5, ABTB1, NR3C2, CLTC, CABS1, SYN1, OR9G1, SPEG, CENATAC, ZBTB40, MYL9, GPR101, PFKM, SEC31A, NKX2-5, ZNF292, AWAT2, MADCAM1, HCAR2, CACNA1H, MSH4, CACNA1F, PFAS, GRM3, CABP1, SLC5A11, HSPG2, KCNJ4, MX2, PRPF8, ARSF, UNC5D, OR2M3, SLITRK4, ZNF862, NTRK3, PCK1, DNAH5, COL22A1, CTSW, PCDHGB6, USP51, E2F3, DNAJC6, KCNH2, RIN2, PDZRN4, ATN1, INTS5, DNAJC22, SETBP1, DAXX, SHPK, POLD3, IRF3, KRT6C, ZFHX3, CTU2, ANKRD11, MUC22, GOLGA6L6, NSFL1C, OXER1, FAM13A, OR11H12, MUC4, KLHL14, BRD4, CD36, FUCA1, GMIP, MYCBP2, EPB41L1, ABCB5, LIME1, STAC3, PTPRF, PRSS3, DDX60L, CAB39, KRTAP5-4, MYLK4, PCDHA4, DNAH17, MYH4, BSN, RPL26, ATP2B2, KIR2DL4, WWC2, HCN1, CMTM8, PLXNA3, KANSL1L, STS, PORCN, CLDN2, ABCB9, NF1, OVCH2, HOXD1, BBOX1, DRD4, CASKIN2, PRR16, PRICKLE3, ASTN2, CD300LB, MYH10, ABCA4, ZIC3, UGT1A6, ABCC5, OR4Q3, AMPD3, FOXP3, OR51E1, MAGEC1, OR4C45, MUC12, ABCB8, FGD6, COX6B1, PKLR, MUC5AC, UNC13C, GTPBP6, MCM10, NEK1, SCN1A, SHANK2, ERGIC3, SPATA31G1, MYH7, TNXB, CIMAP1A, NBAS, ALG6, VSIG2, SKIDA1, SHROOM4, SLC7A3, MYB, DDX39A, KLF7, SPTBN1, ALOX15B, TMEM177, SERPINA7, OBSL1, FHIP1A, RAPGEF2, SUPT6H, SNRNP200, RGS16, CHST7, HGFAC, PABPC5, LAMB2, MAP3K15, PRSS2, PYROXD2, TTN, ARHGAP8, HELQ, MUC3A, YWHAB, MEGF6, SPNS2, LRTM3, METAP1D, STXBP1, COL4A3, EBF4, AGBL1, GNA11, ATMIN, MORC3, AR, PTPN11, ZCCHC13, ACSBG1, PDHA1, SPTBN5, LRCH1, PKD1, GLYATL3, ZC3H18, MICAL2, CUL7, PRSS53, HMX3, KIFC3, DMBT1, NRROS, PRRC2C, LIG3, GEMIN8, EFR3B, ATP2B3, COL6A2, LY75, CAPRIN2, WNT7B, MFSD2A, IGFN1, KIF1B, CEP192, PHKA2, ACHE, TRABD2B, CAPN15, USP1, G6PD, RP1L1, GATAD2B, CYTH3, MYH9, CAPG, AHI1, SI, COL6A1, ATP13A1, RAI14, NAA15, KCP, LRP2BP, HLA-DQB2, CTCF, APOA1, FLNA, AMBP, EHMT1, FAM124A, HTT, COL3A1, FLNB, TMTC3, TTLL6, EP400, KCNJ18, SLC7A14, SYNPO2L, ACIN1, DNAJB8, ANO4, NAT10, PRH1, NKRF, MLH1, NR5A2, GHR, UNC93B1
